Paper: PMC7615923
Gene lists read by software from the paper's tables and supplementary files (Rummagene). Names were converted to human gene symbols, whatever the organism studied; row order is not kept.

Column: EMS195231.nxml-Table_2-Gene
Genes (30): ADPRS ALDH7A1 ALG11 AP3B2 ATM CACNA1A CLN6 DOCK7 ECHS1 FGF12 FOXG1 GABRG2 GALNT2 GCDH GCH1 HEXB KCNT1 KCTD7 MECP2 NBAS PIDD1 PRRT2 PUM1 RAB3GAP1 RNASEH2C SCN1A SLC25A12 STXBP1 TBCK TRAPPC9

Column: EMS195231.nxml-Table_3-Gene
Genes (26): ALDH7A1 ALG11 AP3B2 CACNA1A CLN6 DNM1 FGF12 GABRG2 GCDH GCH1 GRIN2A KCNJ10 KCNQ2 KCNT1 MECP2 PDHA1 PNPT1 PRRT2 RARS2 SCN1A SCN2A SLC13A5 SLC25A12 STXBP1 TPP1 UGDH

Column: EMS195231-supplement-Supplementary_tables.xlsx-S1_Molecular_diagnosis-Unnamed_19
Genes (50): ADPRS ALDH7A1 ALG11 ATM ATXN2 AUTS2 CACNA1A CLN6 CYFIP2 DMXL2 DNM1 DOCK7 ECHS1 FGF12 FOXG1 GABRG2 GALNT2 GCDH GCH1 GRIN2A HEXB HNRNPH2 ITPA KCNJ10 KCNQ2 KCNT1 KCTD7 MBOAT7 MECP2 MINPP1 NBAS PDHA1 PIDD1 PRRT2 PUM1 RAB3GAP1 RARS2 RNASEH2C RTTN SCN1A SCN2A SLC13A5 SLC25A12 STXBP1 TBCK TCF4 TPP1 TRAPPC9 UGDH WWOX

Column: EMS195231-supplement-Supplementary_tables.xlsx-S3_Published-Unnamed_4
Genes (11): CARS2 DMD FGF13 GCSH KCNH5 KCNK18 KCNQ2 KCTD7 NAXD SHMT2 TRAPPC4
